Source: Rummagene, which extracts columns of genes from supplementary tables. Genes are given as human symbols even where the study used another organism, and not in the table's order.

Genes (2154): A1BG, A2M, AAK1, AARS1, ABAT, ABCD3, ABCE1, ABCF1, ABCF2, ABHD10, ABHD14B, ABI1, ABR, ABRACL, ABRAXAS2, ACAA1, ACAA2, ACAD9, ACADM, ACADS, ACADVL, ACAP1, ACAP2, ACAT1, ACAT2, ACBD3, ACLY, ACO1, ACO2, ACP1, ACSL1, ACSL3, ACSL4, ACSS1, ACTB, ACTBL2, ACTC1, ACTL6A, ACTN1, ACTN2, ACTN3, ACTN4, ACTR10, ACTR1A, ACTR1B, ACTR2, ACTR3, ACYP1, ADA, ADA2, ADAM10, ADAM8, ADAR, ADCY7, ADD1, ADD3, ADGRE2, ADGRE3, ADGRG3, ADH5, ADK, ADPGK, ADPRS, ADRM1, ADSL, ADSS2, AGA, AGAP2, AGL, AGPS, AGT, AGTRAP, AHCY, AHCYL1, AHNAK, AIF1, AIFM1, AIP, AK2, AK3, AKAP13, AKAP9, AKR1A1, AKR1B1, AKR1C3, AKR7A2, AKT1, AKT2, ALAD, ALB, ALDH16A1, ALDH2, ALDH3A2, ALDH3B1, ALDH3B2, ALDH4A1, ALDH6A1, ALDH9A1, ALDOA, ALDOC, ALKBH5, ALOX15, ALOX5, ALOX5AP, ALYREF, AMPD2, AMPD3, ANK1, ANKFY1, ANKRD13A, ANKRD44, ANO10, ANP32A, ANP32B, ANP32E, ANPEP, ANXA1, ANXA11, ANXA2, ANXA3, ANXA4, ANXA5, ANXA6, ANXA7, AP1B1, AP1G1, AP1G2, AP1M1, AP1S2, AP2A1, AP2A2, AP2B1, AP2M1, AP2S1, AP3B1, AP3D1, AP3M1, APAF1, APBB1IP, APEH, APEX1, API5, APIP, APMAP, APOA1, APOBR, APOH, APP, APPL1, APRT, AQP1, ARAP1, ARCN1, ARF3, ARF4, ARF5, ARF6, ARFGEF1, ARG1, ARHGAP1, ARHGAP15, ARHGAP18, ARHGAP25, ARHGAP30, ARHGAP4, ARHGAP45, ARHGAP9, ARHGDIA, ARHGDIB, ARHGEF1, ARHGEF2, ARHGEF6, ARL6IP1, ARL6IP5, ARL8A, ARL8B, ARPC1B, ARPC2, ARPC3, ARPC4, ARPC5, ARPC5L, ARRB1, ARRB2, ARSA, ARSB, ASAH1, ASAP1, ASL, ATAD3B, ATE1, ATG3, ATIC, ATL3, ATP11A, ATP11B, ATP1A1, ATP1B3, ATP2A1, ATP2A2, ATP2A3, ATP5F1A, ATP5F1B, ATP5F1C, ATP5F1D, ATP5IF1, ATP5MF, ATP5MG, ATP5MK, ATP5PB, ATP5PD, ATP5PO, ATP6V0D1, ATP6V1A, ATP6V1B2, ATP6V1C1, ATP6V1D, ATP6V1E1, ATP6V1F, ATP6V1G1, ATP6V1H, ATP8A1, AZU1, B2M, B4GALT1, B4GALT5, BACC1, BASP1, BAX, BCAP31, BCAT2, BCL2L2, BID, BIN2, BKGD, BLMH, BLVRA, BLVRB, BNIP2, BPGM, BPI, BPNT1, BRCC3, BRI3BP, BROX, BSG, BST1, BTK, BUB3, BZW1, C11orf68, C19orf38, C1QBP, C3, C5AR1, CA1, CA2, CA4, CAB39, CAD, CALD1, CALM3, CALR, CAMK1D, CAMK2B, CAMKK2, CAMP, CAND1, CANX, CAP1, CAPG, CAPN1, CAPN2, CAPNS1, CAPZA1, CAPZA2, CAPZB, CARD16, CARD9, CARS1, CARS2, CASP1, CASP10, CASP3, CASP8, CAST, CAT, CAVIN2, CBFB, CBL, CBR1, CBX1, CBX3, CCAR2, CCDC158, CCDC180, CCDC183, CCDC22, CCDC88B, CCDC93, CCS, CCT2, CCT3, CCT4, CCT5, CCT6A, CCT6B, CCT7, CCT8, CD101, CD14, CD163, CD177, CD200R1, CD300A, CD300LF, CD33, CD36, CD44, CD46, CD47, CD48, CD5, CD53, CD55, CD58, CD59, CD63, CD74, CD82, CD84, CD9, CD93, CDA, CDC37, CDC42, CDC42BPA, CDC42SE1, CDC50A, CDC5L, CDK5, CDK9, CDS2, CEACAM1, CEACAM21, CEACAM5, CEACAM6, CEACAM8, CELF2, CEMIP2, CENPE, CERT1, CES1, CFAP20, CFD, CFL1, CFP, CHCHD3, CHD1L, CHD4, CHI3L1, CHIT1, CHMP1B, CHMP2A, CHMP4A, CHMP4B, CHMP6, CHP1, CKAP4, CKAP5, CLC, CLEC12A, CLEC4D, CLEC4E, CLEC5A, CLIC1, CLIC4, CLIP1, CLPTM1, CLTC, CLU, CMPK1, CMTM6, CNDP2, CNN2, CNOT1, CNP, CNPY3, COMMD6, COPA, COPB1, COPB2, COPE, COPG1, COPG2, COPS2, COPS3, COPS4, COPS6, COPS7B, COPZ1, CORO1A, CORO1B, CORO1C, CORO6, CORO7, COTL1, COX4I1, COX5A, COX6B1, COX6C, COXFA4, CPNE1, CPNE2, CPNE3, CPNE7, CPNE8, CPPED1, CPQ, CPSF1, CPSF6, CPT1A, CPT2, CPVL, CR1, CRISP3, CRKL, CRLF3, CRNKL1, CROCC, CS, CSE1L, CSK, CSNK2A1, CSRP1, CSTA, CSTB, CSTF1, CSTF3, CTBS, CTNNA2, CTNNBL1, CTSA, CTSB, CTSC, CTSD, CTSG, CTSH, CTSS, CTSZ, CUL1, CUL3, CUL4A, CUL4B, CUTC, CWF19L1, CXCR1, CXCR2, CYB5B, CYB5R1, CYB5R2, CYB5R3, CYBA, CYBB, CYBC1, CYC1, CYFIP1, CYFIP2, CYLD, CYP20A1, CYP4F3, CYRIA, CYRIB, CYSTM1, DAD1, DAPK2, DARS1, DARS2, DBI, DBNL, DCAF1, DCPH1, DCPS, DCTN1, DCTN2, DCTN3, DCTN4, DCUN1D1, DCXR, DDAH2, DDB1, DDOST, DDT, DDX1, DDX17, DDX19A, DDX23, DDX39A, DDX39B, DDX3X, DDX46, DDX5, DDX6, DEF6, DEFA1B, DEK, DENR, DERA, DGKA, DGLUCY, DGUOK, DHRS1, DHRS7, DHX15, DHX9, DIABLO, DIAPH1, DLAT, DLD, DLGAP4, DLST, DNAH1, DNAJA1, DNAJA2, DNAJB1, DNAJB11, DNAJC13, DNAJC3, DNAJC7, DNAJC8, DNAJC9, DNM1, DNM1L, DNM2, DNM3, DNPH1, DOCK10, DOCK11, DOCK2, DOCK8, DOK2, DOK3, DPP3, DPP7, DPYD, DPYSL2, DRG1, DSG1, DSP, DSTN, DTYMK, DYNC1H1, DYNC1I2, DYNC1LI1, DYNLL1, DYNLL2, DYNLT1, DYSF, EBP, ECH1, ECHDC1, ECHS1, ECI1, EEA1, EEF1A1, EEF1B2, EEF1D, EEF1E1, EEF1G, EEF2, EEFSEC, EFHD2, EFTUD2, EHD1, EHD3, EHD4, EIF2S1, EIF2S2, EIF2S3, EIF3A, EIF3B, EIF3CL, EIF3D, EIF3E, EIF3G, EIF3H, EIF3K, EIF3L, EIF3M, EIF4A1, EIF4A2, EIF4A3, EIF4E, EIF4G1, EIF4G2, EIF4H, EIF5A, EIF5B, EIF6, ELANE, ELAVL1, ELMO1, ELMO2, ELMOD2, ELOB, ELOC, ELOVL1, EMB, EMD, EML2, EML4, EMP3, ENDOD1, ENO1, ENO3, ENOPH1, ENTPD1, EOGT, EPB41, EPB42, EPHX1, EPRS1, EPS15L1, EPX, ERAP1, ERAP2, ERC1, ERH, ERLIN1, ERLIN2, ERMP1, ERO1A, ERO1B, ERP29, ERP44, ESD, ESYT1, ESYT2, ETF1, ETFA, ETFB, ETHE1, EVI2B, EVL, EWSR1, EXOC4, EXOC7, EZR, F11R, F13A1, F5, FABP5, FAF1, FAH, FAM107B, FAM120A, FARSA, FASN, FBL, FBP1, FBP2, FCAR, FCER1G, FCGR2A, FCGR3A, FCGR3B, FCN1, FDPS, FEN1, FERMT3, FES, FGA, FGB, FGD3, FGFR2, FGG, FGL2, FGR, FH, FHL1, FIS1, FKBP15, FKBP1A, FKBP2, FKBP3, FKBP4, FKBP5, FKBP8, FLG2, FLII, FLNA, FLNB, FLNC, FLOT1, FMNL1, FN1, FNBP1, FNTA, FPR1, FPR2, FRG1, FRYL, FTH1, FTL, FUBP1, FUBP3, FUCA1, FUCA2, FUS, FYB1, FYN, G6PD, GAA, GABARAP, GALE, GALK1, GALM, GALNS, GALNT1, GALNT3, GALT, GANAB, GAPDH, GAPVD1, GART, GAS7, GBE1, GBP1, GBP2, GBP3, GC, GCA, GCDH, GCLC, GCLM, GDI1, GDI2, GET4, GFAP, GFPT1, GFUS, GGCT, GGH, GGT1, GHDC, GHITM, GIMAP1, GIMAP4, GIT2, GLA, GLB1, GLG1, GLIPR2, GLO1, GLOD4, GLRX, GLRX3, GLTP, GLUD1, GLYR1, GM2A, GMDS, GMFB, GMFG, GMIP, GMPPA, GMPPB, GMPR2, GNA13, GNAI2, GNAI3, GNAL, GNAO1, GNAQ, GNAS, GNAT2, GNAT3, GNB1, GNB2, GNB4, GNLY, GNPDA1, GNS, GOLGA3, GOLGA6L2, GOT1, GOT2, GP1BA, GP1BB, GP5, GP6, GP9, GPD2, GPI, GPS1, GPX1, GPX4, GRB2, GRHPR, GRIPAP1, GRK2, GRK6, GRN, GRPEL1, GSDMD, GSK3A, GSN, GSPT1, GSR, GSS, GSTK1, GSTO1, GSTP1, GUSB, GYS1, GYS2, GZMA, H1-0, H1-10, H1-2, H1-3, H1-5, H2AC8, H2BC12, H4C6, H6PD, HACD3, HADH, HADHA, HADHB, HAGH, HARS1, HAT1, HBA1, HBB, HBD, HBG1, HBG2, HCFC1, HCK, HCLS1, HDAC1, HDDC2, HDGF, HEBP1, HEBP2, HEXA, HEXB, HFE, HGS, HGSNAT, HIBCH, HINT1, HINT3, HIP1, HK1, HK2, HK3, HLA-A, HLA-B, HLA-C, HLA-DRA, HLA-DRB1, HLA-E, HLA-F, HLA-G, HM13, HMGB1, HMGB2, HMGB3, HMGN1, HMGN2, HMOX1, HMOX2, HNRNPA0, HNRNPA1, HNRNPA2B1, HNRNPA3, HNRNPAB, HNRNPC, HNRNPD, HNRNPDL, HNRNPF, HNRNPH1, HNRNPH2, HNRNPH3, HNRNPK, HNRNPL, HNRNPLL, HNRNPM, HNRNPR, HNRNPU, HNRNPUL1, HNRNPUL2, HOOK3, HP, HP1BP3, HPR, HPRT1, HPX, HRAS, HS1BP3, HSD17B10, HSD17B11, HSD17B12, HSD17B4, HSDL2, HSP90AA1, HSP90AB1, HSP90B1, HSPA1A, HSPA1L, HSPA2, HSPA4, HSPA4L, HSPA5, HSPA6, HSPA8, HSPA9, HSPD1, HSPE1, HSPH1, HTATIP2, HTATSF1, HTT, HUWE1, HVCN1, HYOU1, IARS1, IARS2, ICAM3, IDE, IDH1, IDH2, IDH3A, IDUA, IFI16, IFI30, IFI35, IFIT3, IFITM1, IGF2R, IGLL5, IKBKG, IL16, IL18, ILF2, ILF3, ILK, IMMT, IMPA1, IMPA2, IMPDH1, IMPDH2, INPP5D, IPO5, IPO7, IQCE, IQGAP1, IQGAP2, IQSEC2, IRAG2, IRAK3, IRF3, IST1, ITGA1, ITGA2B, ITGA5, ITGA6, ITGAD, ITGAL, ITGAM, ITGAX, ITGB1, ITGB2, ITGB3, ITGB5, ITSN2, IVD, JAGN1, JAML, JUP, KARS1, KCNAB2, KCTD12, KCTD8, KHSRP, KIAA0753, KIF12, KIF1B, KIF26B, KIF2A, KIF5A, KIF5B, KLC1, KPNA3, KPNA4, KPNB1, KRAS, LACTB, LAMP1, LAMP2, LAMTOR1, LAMTOR2, LAMTOR3, LANCL1, LANCL2, LAP3, LARS1, LASP1, LBR, LCLAT1, LCMT1, LCN2, LCP1, LCP2, LDHA, LDHB, LGALS1, LGALS3, LGALS3BP, LGALS9, LGALS9B, LILRA1, LILRA2, LILRA3, LILRA6, LILRB1, LILRB2, LILRB3, LIMS1, LMAN1, LMAN2, LMNB1, LMNB2, LNPEP, LONP1, LPCAT2, LPCAT3, LPGAT1, LRBA, LRCH4, LRG1, LRP1, LRPPRC, LRRC25, LRRC47, LRRC57, LRRFIP1, LRRFIP2, LRRK2, LRRTM2, LRTM3, LSM2, LSM4, LSP1, LST1, LTA4H, LTB4R, LTBP1, LTF, LUC7L2, LUC7L3, LXN, LY75, LYN, LYPLA1, LYPLA2, LYPLAL1, LYZ, M6PR, MACF1, MACROH2A1, MAGOH, MAGT1, MAN2B1, MAN2B2, MANBA, MANF, MAP1A, MAP1S, MAP2K1, MAP2K2, MAP2K3, MAP4, MAP7D1, MAPK1, MAPK13, MAPK14, MAPK3, MAPK9, MAPKAPK3, MAPRE1, MARCKS, MARCKSL1, MAT2A, MAT2B, MATR3, MBOAT7, MCEMP1, MCTS1, MCU, MDH1, MDH2, ME2, MEGF9, MELTF, MEMO1, METAP2, MGAM, MGLL, MGMT, MGST1, MIA2, MIA3, MICAL1, MICU1, MICU2, MIF, MLEC, MLKL, MME, MMP25, MMP8, MMP9, MMRN1, MNDA, MOB1B, MOB3A, MOGS, MOSPD2, MPDU1, MPO, MPST, MRE11, MSN, MSRA, MT-ATP6, MT-CO2, MT-ND5, MTAP, MTCH2, MTDH, MTHFD1, MTHFS, MTPN, MUC17, MVP, MX2, MYADM, MYD88, MYDGF, MYG1, MYH1, MYH10, MYH11, MYH13, MYH14, MYH3, MYH4, MYH6, MYH7B, MYH8, MYH9, MYL1, MYL12B, MYL6, MYLK, MYLK3, MYO18A, MYO1E, MYO1F, MYO1G, MYO5A, MYO5B, NAA16, NACA, NADK, NADK2, NADSYN1, NAE1, NAGA, NAGK, NAGLU, NAMPT, NANS, NAP1L4, NAPA, NAPRT, NARS1, NAXE, NBEAL2, NCBP1, NCF1, NCF2, NCF4, NCKAP1L, NCSTN, NDRG1, NDUFA11, NDUFA5, NDUFA9, NDUFB10, NDUFB4, NDUFB9, NDUFS1, NDUFS2, NDUFS3, NDUFV1, NEFH, NEFM, NEK9, NFKB1, NHERF1, NHLRC2, NIBAN1, NID1, NIF3L1, NIPSNAP2, NIPSNAP3A, NIT2, NLRC4, NLRP13, NME1, NME2, NME3, NMI, NMT1, NNT, NOMO3, NONO, NOP56, NOP58, NOX1, NPC2, NPEPPS, NPM1, NPTN, NQO2, NRAS, NRBP1, NRM, NSF, NSFL1C, NSUN2, NT5C2, NUCLEOLIN, NUDC, NUDT10, NUDT2, NUDT21, NUDT3, NUDT4, NUDT5, NUMA1, NUMB, NUMBL, NUP155, NUP210, NUP50, NUP62, NUP85, NUP93, NUTF2, OFD1, OGDH, OGFR, OLA1, OLFM4, OLR1, OPA1, ORM1, ORM2, OSBPL8, OSTF1, OTUB1, OTULINL, OVCA2, OXCT1, OXER1, OXSR1, P2RX4, P2RY13, P4HB, PA2G4, PABPC1, PACS1, PACSIN2, PADI2, PADI3, PADI4, PAFAH1B1, PAFAH1B2, PAFAH1B3, PAICS, PAIP1, PAK1, PAK2, PARK7, PARP1, PARP4, PARVB, PARVG, PAXX, PCBP1, PCBP2, PCLO, PCMT1, PCNA, PCYOX1, PCYOX1L, PDCD10, PDCD4, PDCD5, PDCD6, PDCD6IP, PDHB, PDIA3, PDIA4, PDIA5, PDIA6, PDLIM1, PDS5A, PDS5B, PDXK, PEBP1, PECAM1, PEF1, PEPD, PF4, PFAS, PFDN2, PFKFB2, PFKFB3, PFKFB4, PFKL, PFKP, PFN1, PGAM1, PGD, PGGT1B, PGK1, PGK2, PGLS, PGLYRP1, PGM1, PGM2, PGM5, PGP, PGRMC1, PGRMC2, PHB1, PHB2, PHKB, PICALM, PIGS, PIK3AP1, PIK3C3, PIK3CD, PIK3R1, PIN4, PIP4K2A, PIP4K2B, PIP4P1, PITHD1, PITPNA, PITPNB, PKLR, PKM, PKN1, PLAUR, PLBD1, PLCB2, PLCG2, PLD3, PLD4, PLEC, PLEK, PLEKHO2, PLIN3, PLP2, PLPBP, PLS1, PLS3, PLSCR1, PLXNC1, PNP, POR, POTEE, POTEF, POTEI, POTEJ, PPA1, PPA2, PPBP, PPIA, PPIB, PPID, PPIF, PPIH, PPM1A, PPM1B, PPM1F, PPM1G, PPME1, PPOX, PPP1CA, PPP1CB, PPP1CC, PPP1R12A, PPP1R7, PPP2CA, PPP2R1A, PPP2R2A, PPP2R5A, PPP2R5C, PPP3CA, PPP3CB, PPP4C, PPP5C, PPP6C, PPP6R3, PPT1, PRAF2, PRAM1, PRCP, PRDX1, PRDX2, PRDX3, PRDX5, PRDX6, PREP, PREX1, PRF1, PRG2, PRG3, PRKAA1, PRKACA, PRKACB, PRKAG1, PRKAR1A, PRKAR2A, PRKCB, PRKCD, PRKCSH, PRKDC, PRNP, PRPF19, PRPF31, PRPF6, PRPF8, PRPS1, PRPS1L1, PRPS2, PRPSAP1, PRTN3, PRUNE2, PSIP1, PSMA1, PSMA2, PSMA3, PSMA4, PSMA5, PSMA6, PSMA7, PSMB1, PSMB10, PSMB2, PSMB3, PSMB4, PSMB5, PSMB6, PSMB7, PSMB8, PSMB9, PSMC1, PSMC2, PSMC3, PSMC4, PSMC5, PSMC6, PSMD1, PSMD10, PSMD11, PSMD12, PSMD13, PSMD14, PSMD2, PSMD3, PSMD4, PSMD5, PSMD6, PSMD7, PSMD8, PSMD9, PSME1, PSME2, PSME3, PSTPIP1, PSTPIP2, PTBP1, PTBP3, PTDSS1, PTGES2, PTGES3, PTGS1, PTK2B, PTMA, PTPA, PTPN1, PTPN12, PTPN6, PTPN7, PTPN9, PTPRC, PTPRE, PTPRJ, PTTG1IP, PTX3, PUF60, PURA, PXK, PYCARD, PYGB, PYGL, PYGM, QNG1, QPCT, QSOX1, RAB10, RAB11B, RAB11FIP1, RAB13, RAB14, RAB15, RAB18, RAB1A, RAB1B, RAB21, RAB24, RAB27A, RAB27B, RAB2A, RAB31, RAB32, RAB33B, RAB35, RAB37, RAB3A, RAB3B, RAB3D, RAB44, RAB5A, RAB5B, RAB5C, RAB6A, RAB7A, RAB8A, RAB8B, RAB9B, RAC1, RAC2, RACK1, RAD23A, RAD23B, RAD50, RADX, RAE1, RALA, RALB, RALY, RALYL, RAN, RANBP1, RANBP2, RANBP3, RANGAP1, RAP1A, RAP1B, RAP1GDS1, RAP2B, RAP2C, RARS1, RASA1, RASGRP2, RASGRP4, RASSF2, RASSF4, RASSF5, RBBP4, RBM14, RBM25, RBM39, RBM8A, RBMX, RBP7, RCC2, RCOR1, RCSD1, RDH11, RDX, REEP5, REL, RELA, RENBP, RER1, RETN, RFC4, RGS10, RGS14, RHOA, RHOG, RIGI, RIPOR2, RMDN1, RNASE2, RNASE3, RNASET2, RNF20, RNF213, RNF40, RNH1, RNPEP, ROCK1, ROCK2, RP2, RPA1, RPA2, RPIA, RPL11, RPL12, RPL13A, RPL22, RPL23A, RPL30, RPL35A, RPL7, RPL8, RPLP0, RPN1, RPN2, RPS14, RPS15A, RPS16, RPS18, RPS19, RPS2, RPS20, RPS21, RPS25, RPS3, RPS3A, RPS4X, RPS5, RPS6KA1, RPS6KA2, RPS6KA3, RPS7, RPS8, RPS9, RPSA, RRAGB, RRAGC, RRBP1, RSU1, RTCA, RTCB, RTN1, RTN3, RTN4, RTRAF, RUFY1, RUVBL1, RUVBL2, S100A11, S100A12, S100A4, S100A6, S100A8, S100A9, SACM1L, SAE1, SAMD9, SAMD9L, SAMHD1, SAR1A, SARNP, SBDS, SCAF4, SCAMP1, SCAMP2, SCAMP3, SCCPDH, SCFD1, SCP2, SCPEP1, SCRN1, SDF2L1, SDHA, SDHB, SEC11A, SEC13, SEC22B, SEC23A, SEC31A, SEC61B, SEC63, SELENBP1, SELL, SELP, SEMA4D, SEMG1, SEMG2, SEPHS1, SEPTIN1, SEPTIN11, SEPTIN5, SEPTIN6, SEPTIN7, SEPTIN9, SERBP1, SERPINA1, SERPINA3, SERPINB1, SERPINB10, SERPINB12, SERPINB2, SERPINB6, SERPINB8, SERPINB9, SET, SF3A1, SF3B1, SF3B2, SF3B3, SF3B6, SFN, SFPQ, SFXN1, SGSH, SGTA, SH3BGRL, SH3BGRL3, SH3BP1, SH3GL1, SH3GLB1, SH3KBP1, SHMT1, SHMT2, SHROOM3, SIGLEC14, SIGLEC5, SIGLEC7, SIGLEC9, SIPA1, SIRPA, SIRPB1, SIRPG, SIRT5, SKAP2, SKP1, SLC12A6, SLC12A9, SLC16A3, SLC25A1, SLC25A11, SLC25A12, SLC25A20, SLC25A24, SLC25A3, SLC25A5, SLC25A6, SLC2A1, SLC2A3, SLC30A1, SLC37A4, SLC3A2, SLC44A1, SLC44A2, SLC4A1, SLC4A2, SLC75A1, SLC9A9, SLCO4C1, SLK, SMAP2, SMARCA5, SMARCC2, SMARCD2, SMARCE1, SMC1A, SMC3, SMCHD1, SNAP23, SNAPIN, SNCA, SND1, SNRNP200, SNRNP70, SNRPA, SNRPA1, SNRPB, SNRPB2, SNRPD2, SNRPD3, SNRPE, SNRPF, SNTB1, SNX1, SNX12, SNX18, SNX2, SNX27, SNX3, SNX5, SNX6, SOD1, SOD2, SORD, SORL1, SORT1, SPAG17, SPATA31D3, SPCS1, SPCS2, SPCS3, SPECC1, SPI1, SPN, SPNS3, SPPL2A, SPRYD4, SPTA1, SPTAN1, SPTB, SPTBN1, SPTBN2, SQOR, SRA1, SRI, SRP14, SRP72, SRP9, SRPRB, SRRT, SRSF1, SRSF2, SRSF3, SSB, SSBP1, SSR1, SSR4, SSRP1, ST13, STAG1, STAG2, STAT1, STAT3, STAT5B, STAT6, STEAP4, STIM1, STING1, STIP1, STK10, STK24, STK26, STK38, STK4, STMN1, STMN2, STOM, STOML2, STRAP, STRN, STT3A, STT3B, STX11, STX3, STX7, STXBP2, STXBP3, STXBP5, SUB1, SUCLA2, SUCLG1, SUCLG2, SUGT1, SULT1A1, SULT1B1, SUMO3, SUN2, SUPT16H, SURF4, SUSD1, SWAP70, SYCP1, SYCP2, SYK, SYNCRIP, SYNE1, SYNE2, SYNE3, SYNGAP1, SYNGR1, SYNGR2, SYPL1, SYTL1, TACC3, TAGLN2, TALDO1, TANGO2, TAOK3, TAP1, TAPBP, TARDBP, TARM1, TARS1, TARS3, TBC1D1, TBC1D10C, TBC1D5, TBCB, TBCD, TBK1, TBL1XR1, TBXAS1, TCEA1, TCERG1, TCN1, TCP1, TECR, TES, TF, TGFB1, TGM3, THBS1, THEMIS2, THOC1, THUMPD1, THYN1, TIMP1, TIMP2, TIPE2, TIPRL, TKFC, TKT, TKTL1, TLN1, TLR2, TM6SF1, TM9SF2, TMBIM1, TMED10, TMED2, TMED4, TMED5, TMED7, TMED9, TMEM109, TMEM179B, TMEM205, TMEM33, TMEM43, TMEM63A, TMOD2, TMOD3, TMPO, TMSB4X, TMT1A, TMX1, TMX3, TMX4, TNFAIP2, TNFAIP8, TNFRSF10C, TNPO1, TOMM70, TOP1, TOP2B, TOR1A, TOR1AIP1, TOR1B, TP53I11, TP53I3, TPD52L2, TPI1, TPM1, TPM2, TPM3, TPM4, TPP1, TPP2, TPR, TPT1, TRA2B, TRAF3IP3, TRAP1, TRAPPC1, TRAPPC11, TRAPPC12, TRAPPC3, TRAPPC5, TREML2, TRIM21, TRIM22, TRIM25, TRIM28, TRPM2, TSC22D2, TSLIG3B, TSN, TSNAX, TSPAN14, TSPO, TST, TSTD1, TTLL12, TTN, TTR, TUBA1A, TUBA1B, TUBA3D, TUBA4A, TUBB, TUBB1, TUBB2A, TUBB3, TUBB4B, TUBB6, TUBG1, TUFM, TWF2, TXN, TXNDC17, TXNDC5, TXNIP, TXNL1, TXNRD1, TXNRD2, TYMP, TYROBP, U2AF2, UBA1, UBA2, UBA3, UBA6, UBA7, UBASH3B, UBB, UBE2D3, UBE2I, UBE2K, UBE2L3, UBE2M, UBE2N, UBE2O, UBE2V1, UBE2V2, UBE2Z, UBE3B, UBLCP1, UBR4, UBXN4, UCHL3, UCHL5, UFC1, UFD1, UGGT1, UGP2, UNC13D, UPF1, UPP1, UQCRB, UQCRC1, UQCRC2, UQCRFS1, UQCRQ, USO1, USP14, USP34, USP39, USP5, USP7, USP9Y, VAMP3, VAMP7, VAMP8, VAPA, VARS1, VASP, VAT1, VBP1, VCL, VCP, VDAC1, VDAC2, VDAC3, VIM, VKORC1, VNN1, VNN2, VPS13A, VPS16, VPS25, VPS26A, VPS26B, VPS29, VPS35, VPS35L, VPS36, VPS39, VPS4A, VPS4B, VRK1, VSIR, VTA1, VWA3A, VWA5A, VWF, WARS1, WAS, WASHC5, WBP2, WDFY1, WDFY4, WDR1, WDR44, WDR5, WDR82, WIPF1, WNK1, WNK4, XPNPEP1, XPO1, XPO7, XPOT, XRCC5, XRCC6, YARS1, YBX1, YES1, YIF1B, YKT6, YWHAB, YWHAE, YWHAG, YWHAH, YWHAQ, YWHAZ, ZMPSTE24, ZNF536, ZYX, ZZEF1
Column: table_1.xlsx-raw_data-Gene_symbol
Caption: Click here for additional data file

Paper: PMC5884887
